Paper: PMC11590882
Source: Rummagene, which extracts columns of genes from supplementary tables. Genes are given as human symbols even where the study used another organism, and not in the table's order.

Column: antibiotics-13-01100.nxml-Table_2-Gene
Genes (7): ATG16L1, BAK1, CASP8, CHDH, CLCA4, IL4I1, TLR2

Column: antibiotics-13-01100.nxml-Table_3-Gene
Genes (9): CTSA, DTYMK, FBXO6, LAMTOR5, LPCAT3, MCM3, MCM5, PLK1, RRM1
